Paper: PMC7889952
Gene lists read by software from the paper's tables and supplementary files (Rummagene). Names were converted to human gene symbols, whatever the organism studied; row order is not kept.

Column: fgene-11-603455.nxml--Gene; Table_1.XLSX-shared_DEGs-Gene
Caption: 10 genes sorted by the integrated score were considered as hub genes (Tables 2, **3**)  The top 10 hub genes in the shared DEG PPI networkCOL1A2COL1A1COL3A1POSTNLUMCOL6A3COL5A1DCNFBLN1MXRA5
Genes (20): COL1A1, COL1A2, COL3A1, COL5A1, COL6A3, CTHRC1, DCN, FBLN1, FGG, GJB2, HSD11B2, LUM, MXRA5, OGDHL, PDGFRL, POSTN, PRRX1, REN, SCG5, SPINK13

Column: fgene-11-603455.nxml--Symbol
Caption: 10 genes sorted by the integrated score were considered as hub genes (Tables 2, **3**)  The top 10 hub genes in the shared DEG PPI networkCOL1A2COL1A1COL3A1POSTNLUMCOL6A3COL5A1DCNFBLN1MXRA5
Genes (10): COL1A1, COL1A2, COL3A1, COL5A1, COL6A3, DCN, FBLN1, LUM, MXRA5, POSTN

Column: Table_2.XLSX-G1_GSE105261_DEGs_PPI-node1
Caption: 262 edges and 220 nodes and 634 edges, respectively. The results are presented in **Supplementary Material 2**  Click here for additional data file
Genes (74): AKR1C3, ALDH6A1, ANGPTL4, ATP6V0A4, ATP6V1B1, C1R, C1S, CA4, CDH1, CDH11, CDH6, CLCNKA, CLDN1, CLDN8, COL1A1, COL1A2, COL3A1, COL5A1, COL5A2, COL6A1, COL6A2, COL6A3, COL8A1, CTHRC1, EMX2, FABP6, FABP7, FBLN1, FGA, FGB, FGF9, FGG, FHL2, FNDC1, GBP1, GCGR, GJA1, GJB2, GSTO2, HLA-DQB1, HSD11B2, IFI27, IGFBP3, ITGA5, LUM, LY96, MGST1, NNMT, NR1H4, OAS2, OLFML2B, OLFML3, PDGFRL, PITX1, PLOD2, POSTN, PPARGC1A, PRRX1, PRSS8, RAB25, REN, SCIN, SCNN1A, SEMA5B, SFRP4, SLC16A3, SOD2, SPINK13, SRPX2, TACSTD2, THBS2, TMEM119, TMPRSS2, VCAM1

Column: Table_2.XLSX-G1_GSE105261_DEGs_PPI-node2
Caption: 262 edges and 220 nodes and 634 edges, respectively. The results are presented in **Supplementary Material 2**  Click here for additional data file
Genes (57): ALDH1A3, AQP2, ATP6V1B1, BIRC3, C1S, CA4, CDH1, CDH11, CDH6, CLCNKA, CLDN1, COL1A1, COL1A2, COL3A1, COL5A1, COL5A2, COL6A1, COL6A2, COL6A3, COL8A1, COXFA4L2, CTHRC1, DCN, DHDH, FABP6, FABP7, FBLN1, FGA, FGB, FGF9, FGG, FHL2, FNDC1, GBP1, GJA1, GSTO2, HSD11B2, ITGA5, LUM, LY96, MXRA5, OAS2, OLFML3, PLOD2, PMEPA1, POSTN, PPARGC1A, PRR15L, PRRX1, PRSS8, PVALB, REN, RNF128, TAP1, THBS2, TNFAIP6, VCAM1

Column: Table_2.XLSX-G2_GSE85258_DEGs_PPI-node1
Caption: 262 edges and 220 nodes and 634 edges, respectively. The results are presented in **Supplementary Material 2**  Click here for additional data file
Genes (161): A1CF, ABCA3, ADAM12, ADAMTS12, ADRB1, AGER, AGR2, AGTR2, ANLN, AQP4, AQP9, AREG, ASPM, ASPN, BASP1, BCL2, BDNF, BUB1, C4BPA, CACNA2D2, CAPN8, CCL18, CCL8, CDC50B, CEMIP, CEP55, CLIC5, CLTRN, COL10A1, COL11A1, COL1A1, COL1A2, COL3A1, COL5A1, COL6A3, COL6A6, COLEC12, CSPG5, CTHRC1, CXCL17, CXCL3, CYP2B6, CYP2J2, CYP4B1, DIO2, DMBT1, DUOX1, EGFL6, EHF, ELAPOR2, EPHA4, ESRP1, ETV1, F3, FABP4, FBLN1, FGG, FMO1, FOXF1, FRAS1, GATA6, GATM, GREM1, H2BC11, HHIP, HNF4G, HOPX, HOXC10, HOXD4, HP, HPGD, HPR, HSD11B1, HSD11B2, HSD17B6, IGLL5, IL6, INSR, IRX2, ISLR, ITGBL1, KCNAB1, KIF26B, KL, KRT7, LAMA2, LAMB3, LAMC2, LIN7A, LMO3, LOX, LOXL2, LTBP2, LUM, MAP7, MAPT, MARCO, MCEMP1, MLIP, MMP1, MMP12, MMP2, MOXD1, MUC1, MUC4, NDNF, NKX2-1, NPY1R, PABPC4L, PAPSS2, PCK1, PCP4, PDGFD, PDGFRA, PDGFRL, PDPN, PDZK1, PID1, PLN, POSTN, PRRX1, PTGS2, RAB25, REN, ROR2, RRM2, SCEL, SCG5, SCGB1A1, SCGB3A2, SCGN, SCN7A, SCNN1A, SDR16C5, SEMA3C, SERPINA3, SERPINF1, SFN, SFTA2, SFTPA2, SFTPB, SFTPC, SFTPD, SLC17A4, SLC27A2, SLC34A2, SLC6A14, SLIT2, SPOCK1, SST, STEAP3, SUSD2, TBX5, TMEM100, TNFRSF11B, TOP2A, TREM1, VGLL3, WIF1, WNT5A, ZNF385B

Column: Table_2.XLSX-G2_GSE85258_DEGs_PPI-node2
Caption: 262 edges and 220 nodes and 634 edges, respectively. The results are presented in **Supplementary Material 2**  Click here for additional data file
Genes (168): A1CF, ABCA3, ADAM12, ADGRD1, ADRB1, AGER, AGR2, AGR3, AGXT2, AKR1B10, ANLN, APOLD1, AQP4, AQP9, AREG, ARG2, ASPA, ASPM, ASPN, AZGP1, BBOX1, BCHE, BCL2, BDNF, BUB1, C1orf116, CADM1, CASQ2, CCDC80, CCL18, CCL8, CEACAM6, CEP55, CFTR, CLDN18, CLIC5, COL10A1, COL11A1, COL1A1, COL1A2, COL3A1, COL5A1, COL6A3, COL6A6, CPB2, CSPG5, CTHRC1, CTSE, CXCL17, CXCL3, CYP2B6, CYP2J2, CYP4B1, DCLK1, DCN, DENND2A, DMBT1, DNER, DUOX1, EFHD1, EPHA4, ETV1, F3, FABP4, FBLN1, FGG, FOXF1, FOXF2, FRMD3, GALNT15, GALNT2, GATA6, HBA2, HHIP, HOXC10, HOXC6, HOXD4, HP, HPGD, HSD11B1, HSD11B2, IL6, INSR, ISLR, JCHAIN, KCNAB1, KCNJ3, KIF11, KL, KRT7, LAMB3, LAMC2, LAMP3, LBP, LOX, LTBP2, LUM, MAPT, MARCO, MMP1, MMP12, MMP2, MUC4, MXRA5, NAPSA, NAT8, NDNF, NKX2-1, NPY1R, NTRK2, PAPSS2, PCK1, PDE7B, PDGFRA, PDPN, PGC, PLN, POSTN, PPP1R1A, PRRX1, PRUNE2, PTGIS, PTGS2, PTX3, RAB25, RAB27B, RBM24, REN, ROR2, RRM2, SALL1, SCEL, SCG5, SCGB1A1, SCGB3A2, SCN7A, SCNN1A, SDR16C5, SEMA3C, SERPINA3, SERPINF1, SFN, SFTA2, SFTPA2, SFTPB, SFTPC, SFTPD, SLC17A3, SLC17A4, SLC27A2, SLC34A2, SLC3A1, SLC6A13, SLIT2, SST, STXBP6, SUSD2, SYNPO2, SYT13, TBX5, TFAP2C, TMC5, TMEM163, TMPRSS2, TNFRSF11B, TREM1, WIF1, WNT5A

Column: Table_2.XLSX-shared_DEGs_PPI-node1
Caption: 262 edges and 220 nodes and 634 edges, respectively. The results are presented in **Supplementary Material 2**  Click here for additional data file
Genes (12): COL1A1, COL1A2, COL3A1, COL5A1, COL6A3, CTHRC1, FBLN1, HSD11B2, LUM, PDGFRL, POSTN, PRRX1

Column: Table_2.XLSX-shared_DEGs_PPI-node2
Caption: 262 edges and 220 nodes and 634 edges, respectively. The results are presented in **Supplementary Material 2**  Click here for additional data file
Genes (12): COL1A1, COL1A2, COL3A1, COL5A1, COL6A3, CTHRC1, DCN, FBLN1, LUM, MXRA5, PRRX1, REN

Column: Table_1.XLSX-1_GSE105261_DEGs-Gene_symbol
Caption: as hub genes (Tables 2, 3). The results are shown in Figure 1 and **Supplementary Material 1**  Click here for additional data file
Genes (114): AKR1C3, ALDH1A3, ALDH6A1, ANGPTL4, APOD, APOL2, AQP2, ATP6V0A4, ATP6V1B1, BIRC3, C19orf33, C1R, C1S, CA4, CAVIN3, CDH1, CDH11, CDH6, CLCNKA, CLDN1, CLDN8, COL1A1, COL1A2, COL3A1, COL5A1, COL5A2, COL6A1, COL6A2, COL6A3, COL8A1, COXFA4L2, CTHRC1, DCN, DEFB1, DHDH, DMRT2, DPYSL3, EGFLAM, EMX2, FABP6, FABP7, FBLN1, FGA, FGB, FGF9, FGG, FHL2, FNDC1, FXYD2, GAL3ST1, GBP1, GCGR, GJA1, GJB2, GSTO2, HLA-DQB1, HOXB8, HSD11B2, IFI27, IGFBP3, IL20RB, ITGA5, KDELR3, LUM, LY96, MGST1, MXRA5, NEBL, NFKBIZ, NNMT, NR1H4, OAS2, OGDHL, OLFML2B, OLFML3, PDGFRL, PITX1, PLA1A, PLLP, PLOD2, PMEPA1, POSTN, PPARGC1A, PRR15L, PRRG2, PRRX1, PRSS8, PTGER3, PVALB, RAB25, REN, RNF128, SCG5, SCIN, SCNN1A, SEMA5B, SFRP4, SLC16A3, SLC7A2, SOD2, SPINK13, SRPX2, SYBU, TACSTD2, TAP1, THBS2, TMEM119, TMEM213, TMEM45A, TMPRSS2, TNFAIP6, TRIB3, TSPAN7, VCAM1

Column: Table_1.XLSX-2_GSE85258_DEGs-Gene_symbol
Caption: as hub genes (Tables 2, 3). The results are shown in Figure 1 and **Supplementary Material 1**  Click here for additional data file
Genes (259): A1CF, ABCA3, ADAM12, ADAMTS12, ADGRD1, ADH1B, ADRB1, ADTRP, AGER, AGR2, AGR3, AGTR2, AGXT2, AKR1B10, ANLN, APCDD1L, APOLD1, AQP4, AQP9, AREG, ARG2, ARHGEF26, ASPA, ASPM, ASPN, AZGP1, BASP1, BBOX1, BCHE, BCL2, BDNF, BHMT, BUB1, C14orf132, C16orf89, C1orf116, C4BPA, CACNA2D2, CADM1, CAPN8, CASQ2, CCDC198, CCDC80, CCL18, CCL8, CDC50B, CEACAM6, CEMIP, CEP55, CFAP263, CFTR, CHI3L2, CLDN18, CLIC5, CLMP, CLTRN, COL10A1, COL11A1, COL1A1, COL1A2, COL3A1, COL5A1, COL6A3, COL6A6, COLEC12, COXFA4L3, CPB2, CRTAC1, CSPG5, CTHRC1, CTSE, CXCL17, CXCL3, CYP2B6, CYP2J2, CYP4B1, DCLK1, DCN, DENND2A, DIO2, DMBT1, DNER, DUOX1, EFHD1, EGFL6, EHF, ELAPOR2, ELOVL7, EMP2, EPHA4, ERICH5, ESRP1, ETV1, F3, FABP4, FAM162B, FBLN1, FGG, FMO1, FOXF1, FOXF2, FRAS1, FRMD3, GALNT15, GALNT2, GATA6, GATM, GBA3, GIPC2, GJB2, GKN2, GPRC5A, GREM1, HHIP, HNF4G, HOPX, HOXC10, HOXC6, HOXD4, HP, HPGD, HSD11B1, HSD11B2, HSD17B6, IGDCC4, IL6, INSR, IRX2, ISLR, ITGBL1, JCHAIN, KCNAB1, KCNJ3, KIF11, KIF26B, KL, KRT7, LAMA2, LAMB3, LAMC2, LAMP3, LBP, LIN7A, LMO3, LOX, LOXL2, LSAMP, LTBP2, LUM, MAMDC2, MAP7, MAPT, MARCO, MCEMP1, MCF2L, MEST, MFSD2A, MLIP, MMP1, MMP12, MMP2, MOXD1, MUC1, MUC4, MXRA5, NAPSA, NDNF, NKX2-1, NPY1R, NRIP2, NTRK2, OGDHL, PABPC4L, PAPSS2, PCK1, PCP4, PDE7B, PDGFD, PDGFRA, PDGFRL, PDPN, PDZK1, PEBP4, PGC, PID1, PKHD1, PLN, PLPP1, POSTN, PPP1R1A, PRRX1, PRUNE2, PSD3, PTGIS, PTGS2, PTX3, RAB25, RAB27B, RASSF6, RBM24, RBP7, REN, RGS5, ROR2, RRM2, SALL1, SCEL, SCG5, SCGB1A1, SCGB3A2, SCGN, SCN7A, SCNN1A, SDR16C5, SELENBP1, SEMA3C, SERPINA3, SERPINF1, SFN, SFTA2, SFTPB, SFTPC, SFTPD, SHISA2, SLC17A3, SLC17A4, SLC27A2, SLC34A2, SLC39A8, SLC3A1, SLC6A13, SLC6A14, SLIT2, SPINK13, SPOCK1, SST, STEAP3, STXBP6, SUSD2, SYNPO2, SYT13, TBX5, TCEA3, TFAP2C, TMC5, TMEM100, TMEM125, TMEM163, TMPRSS2, TNFRSF11B, TOP2A, TREM1, UBE2QL1, VGLL3, WIF1, WNT5A, ZBED2, ZNF385B, ZNF711
